Gene lists read by software from the paper's tables and supplementary files (Rummagene). Names were converted to human gene symbols, whatever the organism studied; row order is not kept.

Genes (11): ITGA1 ITGA2 ITGA3 ITGA4 ITGA5 ITGA6 ITGAM ITGAV ITGB1 ITGB2 ITGB3
Column: oncotarget-07-66835.nxml--Integrin
Caption: recruitment of macrophages into ARF−/− tumor xenografts, upregulation of chemokines and growth factors including CCL-**1**  Integrin expression in WT and ARF−/− macrophagesITGA1ITGA2ITGA3ITGA4ITGA5ITGA6ITGAVITGB1ITGB2ITGB3ITGAM

Paper: PMC5341841
